Source: Rummagene, which extracts columns of genes from supplementary tables. Genes are given as human symbols even where the study used another organism, and not in the table's order.

Genes (30): SLC37A2 SULT2A1 APOE GSTA3 FOS SORD SYTL5 FOSB CYP17A1 CYP11B1 SCARB1 ANO4 FABP3 TIPARP PRLR RRAGD EDNRA VCAN NPC1 SFRP4 GPC3 ABCA1 SLC27A2 LRRC39 MC2R TSPAN12 LGR5 WNT4 CYP11B2 DHCR24
Column: pnas.2421489122.sapp.pdf-4-APA_gene_set

Genes (20): NEFM SLC9A2 MAP3K5 MGST1 AOX1 PPY DUSP1 ALDH1A2 GPR61 LEF1 HTR4 CLRN1 ESRRB DACH1 GSTA1 NR4A2 PRKCA MYB PRRX1 PPP4R4
Column: pnas.2421489122.sapp.pdf-4-Unnamed_0

Genes (50): CCNB1 H4C3 BIRC5 ASPM CCNA2 CENPW CDK1 PLK1 TACC3 ECT2 UBE2S SMC4 CENPE CDKN3 MAD2L1 KPNA2 MKI67 KIF23 CKAP2 ARL6IP1 ZWINT DLGAP5 GTSE1 AURKA CDCA3 KIF2C CENPA CDCA8 STMN1 PTTG1 NUF2 NUSAP1 PBK CDC20 DEPDC1 UBE2T CKS1B CKS2 TUBA1B AURKB TOP2A UBE2C KIF20B CENPF PRC1 KNSTRN HMGB2 TPX2 CCNB2 HMMR
Column: pnas.2421489122.sapp.pdf-5-Unnamed_0

Genes (49): EIF4A3 DDX39A SLC3A2 LAPTM4A PRMT1 IMPDH2 SNRPB2 PRDX2 SSB MDH1 EIF4A1 POLR2G CCNB1 PGK1 CDC123 CCT7 NUP37 DCAF13 NDUFS2 PSMD13 PSME2 PSMB1 PCMT1 PSMC4 PSMC2 RTCB PDHA1 MCTS1 PSMB6 CCT8 NDUFA9 DPM1 ANXA1 GSTO1 TUBB4B EIF3I PSMA3 PSMB3 NQO1 XRCC6 ECH1 CCT5 MRPL13 PSMA4 PRDX1 HSPA5 PDIA3 SSBP1 SPCS2
Column: pnas.2421489122.sapp.pdf-5-Unnamed_2

Genes (40): LTA4H EIF3F LETMD1 CCNB1IP1 OXA1L FBL NOA1 EIF3M IGBP1 NOB1 CCNG1 EIF3D RGS10 EIF2A TOP1MT LYRM4 H2AC25 PAICS APEX1 EIF4B RPL22L1 ABHD14B SRM IMPDH2 MYC HSD17B11 NME1 PPP1R14B MRPL10 EIF3E CCDC85B TKT EIF2S3 MRPL45 ZNF277 RSL1D1 ZNF581 EXOSC5 SLC27A5 AHCY
Column: pnas.2421489122.sapp.pdf-5-Unnamed_3

Genes (45): TPM2 FN1 DCN COL6A3 ID3 MMP2 TIMP1 POSTN TGFBI VIM COL4A2 FBLN1 TAGLN COL4A1 MYL9 SPARC A2M LUM C1S COL1A1 BGN TCF4 IGFBP4 IGFBP5 COL3A1 PRB3 CCN1 TIMP3 COL6A2 LGALS1 ACTA2 C1R SNAI2 NNMT FSTL1 CCN2 TPM1 CTSK MGP IGFBP7 CAV1 COL6A1 CXCL12 COL1A2 CCDC80
Column: pnas.2421489122.sapp.pdf-6-Unnamed_0

Genes (44): IGFBP6 S100A2 CAV1 ITGB1 RBP1 PMEPA1 VIM LAMA3 ITGA6 PRSS23 THBS1 CST6 CDKN1A TNC PDLIM7 PTHLH FSTL3 PLAU TPM1 KRT7 TGFBI PDPN ITGAV RHOD PLAUR MT2A IGFBP7 LAMB3 F3 CDA FN1 IL32 EMP3 LAMC2 TGM2 LGALS1 KRT17 FLNA INHBA MMP7 ITGA3 ITGB6 OCA2 ANXA3
Column: pnas.2421489122.sapp.pdf-6-Unnamed_1

Genes (36): CIMAP1B PLAC8 DNAH5 CETN2 DYNLRB2 FABP6 CFAP144 IGFBP7 CIMAP3 CRIP1 TPPP3 CAPSL TSPAN1 NUCB2 KIF9 DNAAF1 DNALI1 DPCD OSCP1 CAPS LRRIQ1 LRRC23 EFHC1 MS4A8 SLC44A4 DRC9 RSPH1 SPA17 ZMYND10 WDR54 FAM229B PSENEN CES1 GSTA1 TUBA1A MRPS31
Column: pnas.2421489122.sapp.pdf-6-Cilia

Genes (36): MYL9 CCDC80 A2M COL1A1 COL1A2 COL3A1 ID3 FN1 COL6A3 TGFBI LGALS1 MMP2 IGFBP7 ACTA2 BGN IGFBP5 MGP COL4A2 TAGLN NNMT CCN2 FSTL1 C1S TPM2 COL6A1 COL4A1 TIMP3 COL6A2 VIM TIMP1 DCN CXCL12 LUM TPM1 SPARC C1R
Column: pnas.2421489122.sapp.pdf-7-Unnamed_0

Genes (34): LGALS1 EMP3 S100A2 LAMB3 ITGA6 TGFBI PLAUR TGM2 KRT17 PDLIM7 PRSS23 PLAU F3 FN1 ITGB1 OCA2 LAMA3 CST6 CDKN1A ITGB6 PMEPA1 THBS1 TNC MMP7 CAV1 IGFBP7 MT2A KRT7 LAMC2 FLNA VIM IL32 ANXA3 FSTL3
Column: pnas.2421489122.sapp.pdf-7-Unnamed_1

Genes (31): DRC9 MS4A8 DNAH5 CRIP1 DPCD MRPS31 TSPAN1 DNALI1 DYNLRB2 CAPSL CAPS CETN2 CFAP144 FABP6 GSTA1 IGFBP7 TPPP3 TUBA1A CIMAP1B SPA17 PSENEN PLAC8 OSCP1 ZMYND10 FAM229B KIF9 CES1 DNAAF1 RSPH1 EFHC1 SLC44A4
Column: pnas.2421489122.sapp.pdf-7-Cilia

Genes (21): NFATC4 SLC3A2 GGA2 PEBP1 QPCT PILRB VIM UAP1L1 RARRES2 VEGFA ATP2A3 VAT1L ARGLU1 ABCC3 MIF CIRBP ACADVL ABCA5 LENG8 ANXA5 ECHDC2
Column: pnas.2421489122.sapp.pdf-8-Unnamed_3

Genes (19): MT-ND5 ZNF117 CREM IFITM10 ATOSA COL27A1 TIMP3 HTRA1 TNRC6A AKR1B1 SDC3 TCEA3 BSG HDHD3 HSD17B14 VWA5B2 PILRB TSPOAP1 MT-ND3
Column: pnas.2421489122.sapp.pdf-8-Unnamed_4

Genes (21): WHRN PRDX2 TCIRG1 S100A6 TIMP3 MT-CO2 ZNF655 FTH1 CTSD POR TNRC6A SCD5 HDHD3 GOLGA8B ITGA9 LMAN1L DAAM2 PNISR MERTK TIMP1 AAAS
Column: pnas.2421489122.sapp.pdf-8-Unnamed_5

Genes (20): MT-ND2 SETD5 LUC7L3 PLAGL1 BCL2L2 IMMP2L IFITM10 ZNF711 EEF1A2 CACNA1H CPB1 MT-ATP6 ARAP1 EPHX1 CYP11B1 LAMB1 MERTK H1-0 DAB2 JUNB
Column: pnas.2421489122.sapp.pdf-8-Unnamed_6

Genes (20): B2M DNAJC12 TIMP1 H1-2 TPM2 ITGA2 ZNF655 CHD2 MYEF2 SCD CD9 MEIS1 LMAN1L LDHB MBD6 LENG8 ABCA1 TNFRSF14 PSAP DIP2A
Column: pnas.2421489122.sapp.pdf-8-Unnamed_7

Genes (64): CSN1S1 BANK1 KCNS2 DDX60 SLC5A10 RYR2 XDH MYOCD CCT7 TMPRSS15 HSPA13 CD109 OR5T3 SLC22A8 AFM ROBO2 GARIN3 SPMIP4 UGT2B15 LMTK2 KLK10 SLC35B2 UBE2V1 DNAH5 SECISBP2 CELF4 DYSF NAP1L2 PDE12 KAT2B CCDC61 SNAP91 ITGAL SUV39H2 JMJD7 TMEM143 ABCF3 IL16 TET1 ASH1L FAM135A NCKAP5 KAT2A ZMYM6 DNAJC18 ATP6V1B2 CPNE3 CASR ITGA2B ANXA5 GDPGP1 DNAH3 POSTN LAMA2 UROC1 MADD TUBA1B HCST LAMA5 ARID2 EPOP KCNJ5 LTBP4 CACNB4
Column: pnas.2421489122.sapp.pdf-9-Unnamed_2

Genes (34): GRK1 ADH7 PPFIBP1 SLC28A2 TRIM35 C16orf96 ALAS1 LGR6 DSC3 DMRTB1 VRK3 SYNE1 TTC27 RFX5 FANCE CHD9 TM9SF3 DPP7 GPR6 KIF25 EPPK1 NET1 SLC25A28 MEOX2 KCNJ5 STRADB PTPRZ1 CSNK1A1L SNX13 CARD10 LHX3 XPO7 PCLO HELT
Column: pnas.2421489122.sapp.pdf-10-Shared_or_Region-specific

Genes (9): TBXT RILPL1 TG PLD2 CNNM2 AGT DIAPH1 ODAD2 UNC13B
Column: pnas.2421489122.sapp.pdf-10-Region

Genes (51): ZNF34 CTBP2 ERAP1 GMPR2 SRCIN1 ATAD2 ASH1L NKAP TMEM102 MYH7 CNTN3 OTOP1 CES5A SORCS1 EDC4 RGL3 KDM2B MAP1A INPP5F OR6Q1 ARHGEF25 SNX31 RPS6KA4 EVC2 ACTA2 SLC22A11 BICD2 ZBTB48 DVL3 MAP6 TOX3 DNM2 LRRN4CL CDC27 COA1 BNIP2 MOV10L1 CYP11A1 CUX1 NALCN IRF2BP2 STARD9 BARHL1 GK2 ADCY1 LRRC3C SBK3 COLGALT2 WDR55 MPL FAT2
Column: pnas.2421489122.sapp.pdf-12-Shared_or_Region-specific

Genes (12): PTGES2 ELAC1 TMEM132C SPMAP2 ZNF142 ARHGEF11 ACOXL SIGLEC6 DIDO1 TBXT BTBD6 LCE6A
Column: pnas.2421489122.sapp.pdf-12-Region

Genes (9): MYL9 CTSB MMP14 TNFSF8 TNF IL10 APOD IL23A APOC1
Column: pnas.2421489122.sapp.pdf-13-Unnamed_1

Genes (8): CD276 HOPX CTSL MMP19 CXCL9 MARCO CCL5 CFD
Column: pnas.2421489122.sapp.pdf-13-Unnamed_2

Genes (8): CSF1R IGF1 POSTN FABP4 MSR1 CXCL10 IRF5 CLEC7A
Column: pnas.2421489122.sapp.pdf-13-Unnamed_3

Genes (8): FABP5 CCL4 MS4A4A CXCL11 MRC1 IRF1 C3 TPM1
Column: pnas.2421489122.sapp.pdf-13-Unnamed_4

Genes (8): IL1RN CD86 CCL22 TPM2 CD40 LGALS1 FN1 CCL11
Column: pnas.2421489122.sapp.pdf-13-Unnamed_5

Genes (5): VEGFA LGALS3 KYNU CXCL14 CCL17
Column: pnas.2421489122.sapp.pdf-13-Unnamed_6

Paper: PMC11892633
